Paper: PMC9028838
Gene lists read by software from the paper's tables and supplementary files (Rummagene). Names were converted to human gene symbols, whatever the organism studied; row order is not kept.

Column: biomedicines-10-00791.nxml--Target
Caption: by the inhibition of upregulated miRNAs such as miR-450-5b, miR-155, miR-3700, miR-210, and miR-34 (**Table 1**)  miRNAs and their function in hepatic IRIPHD1CRYABSOCS1ZONABTβRIISMAD4SIRT1SIRT3MED1/TIMP-2Rnd3TRAF6 and IRAK1PHLDA1CAPN1MARCKSCXCR4
Genes (11): PHLDA1 YBX3 MARCKS SOCS1 CAPN1 EGLN2 SIRT1 CRYAB SMAD4 SIRT3 CXCR4
